Source: Rummagene, which extracts columns of genes from supplementary tables. Genes are given as human symbols even where the study used another organism, and not in the table's order.

Genes (6): C2 C3 C4A C5 C6 C7
Column: mmc1.xlsx-14-channel_imaging-Part_name
Caption: Supplementary data 1

Paper: PMC9358477
